Source: Rummagene, which extracts columns of genes from supplementary tables. Genes are given as human symbols even where the study used another organism, and not in the table's order.

Genes (1903): SF3B1, LSM12, GNB1, GALNT3, RPS27L, ATP6V1H, DKC1, C10orf67, EMD, P4HA2, TMSB10, GNAI3, PRDX2, PSMB2, CCDC158, CBR1, BCAP31, PSMD5, AKR1C2, THRAP3, FSIP2, ITIH4, NDUFA5, YWHAH, PYGB, EIF4H, TGFBI, AKR1A1, DNAJB14, DAPK1, ATXN7L1, SDF2, DHX9, ECI1, VTN, EMC10, NAP1L1, SSBP1, FSCB, ASPH, DDB1, SQSTM1, AKR1C1, TUBB6, SPCS3, TAF15, TBL2, TENM4, ARF4, SH3BGRL, NOL7, CD276, CDH2, TAGLN, SLC16A3, PRPF31, OR10G3, RALGAPA1, SMU1, PRPF40A, TRAP1, CACYBP, TGOLN2, REXO2, NRP1, NCAPH2, EIF3A, API5, COL6A1, PGAM5, OXSR1, CBX3, IMPDH2, S100A9, ATP5MK, SCN2A, PLEKHO1, SRSF3, LRP1, DLST, SCARB2, PAFAH1B1, ACAT1, RPL36AL, PLVAP, RBP4, SNX5, MFSD1, RPS14, CLTC, COL1A1, DNAJB4, HARS1, NDUFS3, STX12, PRDX3, STMN1, RPS4X, ALDH1A3, DPYSL3, CALD1, NRCAM, ZNF292, UGP2, HSPG2, NT5E, CTPS1, RCN1, LMAN1, RANBP2, YWHAB, MTCH2, EIF3B, RBM25, PSMB3, CAD, ACOX1, TTN, CKAP4, ACTB, AOC1, MRPL12, ATL3, MT-ATP6, PML, PSMD13, RPL38, THSD7A, PCYOX1, RBBP7, HLA-G, EIF3H, PTDSS1, DNAJA1, USP14, SUCLG2, FLNA, EVPL, AP1G1, COX17, RPS11, RTN1, KRT6A, TMEM205, MBNL2, FSTL1, YKT6, TSLIG3A, POR, CIRBP, GGT5, NCKAP1, CHMP4A, TXNDC5, MOGS, XRCC5, AHNAK, CSRP1, AKR1D1, RCC1, P3H1, NDUFAF4, SOD1, CPQ, HYOU1, COPB2, FEN1, KTN1, PALM2AKAP2, MYDGF, CPNE3, ADAR, GANAB, SORD, RPL30, RBM14, RPS17, FNDC3B, TAC4, NDUFB3, ACTR2, H1-0, STAT6, LOX, ECHS1, VNN1, MRPL39, ARPC2, FLOT2, KHSRP, DAB2, DDX21, IAH1, GJA1, ARHGDIA, FLNB, NPC1, DDAH2, THBS3, RPL10A, GBA1, SFN, PDILT, CHTOP, CLIC1, RPL14, STOM, PTGS1, PRKDC, NUP153, SST, DRC9, DAD1, LGMN, ACP1, PPP3R1, RPL21, RIPK2, TRIM28, TP53BP1, DBNL, DYNLL1, NDUFA13, PICALM, FAHD1, LYRM7, PPP1R37, GSN, RRS1, P3H3, TXNDC12, RPS13, HSPA8, DCLRE1C, VCP, PSPC1, ROCK2, ACBD3, RPL24, CTTNBP2NL, GFAP, PPIB, GASK1A, ATP2A2, RPL11, DNAJC8, HDAC2, CCN1, CCT4, HK2, GSTM3, PARK7, VPS35, DLAT, HPX, HLA-A, RPL4, UQCC5, CD44, TMCO1, PAFAH1B2, CTSB, CD9, GLRX3, RBM3, MESD, SRSF11, COPS8, RPL7, CMPK1, COPB1, NME1, NSF, CTTN, LRRC36, MYL9, SEC11A, SLC5A1, MCM7, S100A11, TBCB, PRKAR1A, PLAUR, PRDX5, SRP68, WDR11, RPS25, DBN1, TMSB4X, SRM, HSDL2, CKAP5, RAPSN, RNF41, RAD23B, ITGB3, NUDT21, CD63, RPS3A, MSN, KRT1, HDGFL2, FTL, RUVBL1, RSU1, TANK, ERLIN2, PPP1CA, DNM1L, CS, EIF2S1, TRIOBP, MPDU1, TPM3, RGN, HEXB, C2orf78, ADAM9, MT-CO1, MYO1E, FHL1, NAP1L4, ETFA, SMC3, COX6B1, CEP250, SF3A1, AKR1B1, CORO1B, KPNA4, HNRNPH2, PDXK, ATAD1, CCT6A, ENAH, LAMB4, RO60, RAB21, ARL1, STXBP1, TIMM9, USP5, NDUFB11, NAA50, SRP14, EIF3I, PPM1G, TFG, SEC63, VNN2, LPGAT1, CCN2, HDLBP, PRDX1, STX7, RANBP1, NQO1, PGAM1, MTHFD1, SLC25A5, NDUFA7, RAB32, TIMM44, SLFN14, ACO1, TMED10, NDUFA9, PPP2R1A, CD151, HNRNPF, CTHRC1, RALA, NACA, RPN1, GPRC6A, XRN2, IDH1, SNRNP200, ERP29, SHMT2, MTFR1L, RHOG, FARSA, FBN1, NNT, ATP5PB, KPNA3, DAP3, UAP1, RPL35, SLC1A5, PDLIM2, CYCS, SCYL2, HLA-C, PSMB6, CNTRL, VTA1, TP53I11, RPS29, MTX2, MCM4, SERPINE2, APMAP, PLOD3, FSCN1, EPB41L2, VKORC1L1, PRKRA, SQOR, TXNL1, IPO5, ACTR3, SLTM, PLEC, DDX39A, RPS2, FLG2, HNRNPC, CCDC175, RCN2, ARPC3, ALDH9A1, ARCN1, SVIL, GLRX, KRT6B, CUTA, B2M, LMNA, XPC, PSMB4, SH3GLB1, YWHAQ, HMGB1, MUC16, PDCD6, ARHGEF40, CRYAB, SLC25A13, NASP, RANBP3, TMEM106B, MYO1C, GLG1, PSMC3, ACOT13, EIF4G2, CNPY2, ADAMTS4, CAPRIN1, ETFB, ATP5PO, H3C15, USP7, YARS1, MTHFD2, BZW1, PTMA, LAMTOR2, ACLY, ERLIN1, TRA2A, ACAD9, NNMT, EEF1B2, LSS, RAD52, PTMS, CA5B, PRMT1, HMGN2, SNRPA1, MRC2, NAGLU, ALDH3A2, SDHB, VAPB, SLIRP, HACL2, NOP2, SYCP2, NAPG, HEXA, SAP18, HRNR, DOCK1, SUGT1, VIM, TLN1, DPM1, GPNMB, DDX1, TREH, MAVS, MTREX, SEC61B, ACADM, HADH, SPCS2, MT-CO2, MTPN, RACK1, MYBBP1A, SEC22B, HACD3, HNRNPK, PHB2, NUCB1, SNRPD1, RPL7L1, PTPN1, PREP, ZNF638, FUBP1, EMC2, EEF1D, CAPZB, ARF6, RAB18, H4C1, EWSR1, CAV2, FKBP3, RPL5, YWHAE, PEA15, PHGDH, SNAP23, MAPRE1, PHPT1, NTN3, RSL1D1, MCM2, PSAP, PCOLCE, SNTG2, KRT6C, CACNG2, APEX1, OXCT1, COPZ1, DPP7, FAF2, LAMTOR1, RPS28, CLCA4, SNRPD2, IPO11, CGN, WDFY1, PDLIM7, HIBADH, TWF2, SRP54, C2CD3, ECH1, SNRNP40, VCL, SLC25A4, PRKCA, CYB5A, RPL37, SLC16A1, NDUFS1, SFXN3, EIF3M, VKORC1, RNF123, PRDX4, SH3BGRL3, ATIC, BTF3, TMEM87A, PDHA1, NUP155, CLINT1, EFHD2, CD59, CPLANE1, CFH, LYPLA1, PSMD3, TSC22D1, UCHL5, GBF1, RAB3D, RAB10, RANGAP1, RPL27, MATR3, CSPG4, UTP20, ARL8B, GMPS, PTGR1, UBXN4, UCHL1, PSIP1, IDH3B, ENTPD3, EIF5B, MYH14, PKM, PLPP3, SRP72, EIF4A2, PEX14, RPL22, TOMM40, NLRP8, TMEM43, GPX7, PLAA, GBE1, DCN, S100A4, PES1, ARSA, MBOAT7, DNPH1, CYB5B, ATP2B4, VPS29, HSP90AA1, RPL23, BAG2, CATSPERE, SPTAN1, KIF5B, RPS9, LIMA1, RPS5, GLUL, PON2, SLC38A10, MDH2, DPP4, NOP58, RNH1, CAST, INPPL1, VAPA, ASS1, GOLGA2, TSPO, SERPINB1, CBX5, TGM2, RRBP1, NUCLEOLIN, SNRPA, SLC1A1, NF2, PRKCSH, OPTN, AP2A2, ARL6IP5, VDAC3, HSPH1, PLP2, ZYX, HNRNPR, MCM6, ANXA6, NDUFS8, TCTN3, AKR1C3, RPL6, SURF4, RPS3, KRT8, MTCH1, GPD2, BLVRB, U2AF2, EMC6, DCUN1D1, RBL2, CTNND1, DHX30, ILF3, UNC80, PARP1, MED15, TRA2B, SEL1L, SNX12, CORO1C, UTRN, ELOB, CBR3, MFGE8, ZNF326, UBE2N, SUCLG1, EHD2, SUPT16H, TUBB1, GALNT2, PGM3, DCD, ADSS2, PWP1, EPRS1, DHRS7, MYO1B, CCDC77, NUFIP2, TPI1, YWHAG, EDF1, FHL2, H6PD, SSR4, ACO2, SLC9C2, STING1, DNAJC10, RAB34, CUL4B, DYNC1LI2, ALDH1L1, HSPA4, ACAA1, DTD2, RHEX, GOLT1B, NUP85, PLXNB2, RTRAF, MGST3, MYLK, NDUFB9, NDUFC2, CPSF6, IPO7, MVP, COPE, SRSF4, REV3L, CASK, NUP62, CTSC, RPLP1, PSMD9, ALDH7A1, TMED9, FLII, ALDH1B1, GARNL3, PI4K2A, PHOX2B, MYO9A, SNRNP70, RNGTT, COX6A1, BUB3, ANXA1, PPA1, RPRD1B, MGST1, NOD2, EIF4G1, NDUFA8, RPS21, ALDOC, YWHAZ, RPL18A, SNX9, FKBP2, GSTO1, BGN, SCRN1, RCC2, MYL6, SUB1, GRAMD2B, EIF4E, CLIC4, LMNB1, COX4I1, DYNC1H1, MMP14, ADD1, CNN3, TMEM165, ARHGAP1, DLD, MTHFD1L, GDI1, OSBPL8, EIF4A3, LGALS3, SACK1B, LRRC59, DLG1, NF1, SRSF7, SRRM2, RAE1, TOP1, FLVCR1, OAT, RHEB, HMGB2, CFL2, RIN3, HSPD1, CHIA, SDAD1, HMGN4, RC3H2, CABP7, LETM1, TPR, HDAC4, AKAP9, PRCP, BROX, CTSZ, REEP5, ANKMY2, RFTN1, RBM39, BNC1, FILIP1, UGGT1, MYO3B, RBM17, PARVA, NPLOC4, PROCR, AIMP1, SCAMP2, CDC37, CLDN11, ESCO2, CALML5, DDX42, NPC2, PPP1R7, ACTBL2, RPL34, RPS12, USO1, SRPRB, ATXN2L, RAB11FIP5, TMX3, DECR1, NCLN, RAB14, COX7A2, TMED3, COL5A1, SERPINH1, CLPTM1, MAPK1, IFI16, CARS1, RETSAT, DENND1A, SLC35B2, CLTB, TRNT1, CLCNKA, LARP1, RPLP2, SFXN1, ECI2, COL1A2, CRTAP, ATP1B3, SERPINB6, EIF6, STAU1, CHAT, DAZAP1, IMMT, LMNB2, CD248, MME, NAMPT, STRAP, ACSL4, SMYD2, MTA2, PSMD8, ATP5IF1, GLIPR2, GNG12, CPOX, COL12A1, GIGYF2, BZW2, ZNF84, TMPO, SLC25A6, NDUFV1, PRDX6, ATP5ME, MMP2, SLC3A2, GNAI2, SFPQ, COL3A1, ABHD14B, CD109, EEF2, COTL1, IDH2, ACTN4, IARS2, HNRNPU, ANXA4, RHOC, SEC31A, KRT5, CCDC47, ZMPSTE24, NUMA1, NCKAP5, NDUFS5, GFPT2, H1-2, ANO10, ZC3H15, SOD2, PUF60, GSTK1, ZNF622, COPA, TSN, IKBIP, S100A6, RPA3, FLG, PHAX, CAT, KIF27, LUC7L, CAVIN1, SERPINE1, CISD1, CR1, RTCB, TMED2, LDHA, EMC8, PURB, LONP1, UFL1, CENPF, PTGIS, ILK, ICAM1, RECQL, SPCS1, IDH3A, PHF5A, APOM, MACROH2A1, PSMB1, RBM10, FERMT2, HKDC1, RAN, VDAC2, ERGIC3, STXBP3, SGTA, TMEM119, PCNA, OAS3, OGDH, CCT8, ATP6V1C1, PDLIM4, CAPNS1, HINT1, PRSS1, ATP6V1B2, SNRPD3, TOR1AIP1, SOAT1, PHYHD1, MRPL45, KRT17, NUP160, ATXN2, GPR158, SPARC, NAGK, YIPF5, CDH13, RRAS, PARD3, TES, PRPF19, ASNS, ATP6V1A, SCFD1, AIFM1, PTTG1IP, NDUFV2, SLC25A1, EFTUD2, RPL29, BST1, DPPA4, CAVIN3, STX5, TUBA4A, CHCHD3, UBA1, MEST, LPP, RAB3B, ANP32B, ATP5PD, EZR, TUFM, RPL15, PFKP, PREB, STON2, AK4, MGLL, TMEM214, CDS2, CDC42, ARL8A, ALB, THBD, SF3B3, PHB1, CCL28, HSPA9, SF1, FKBP4, LASP1, SCP2, CFL1, SEMA7A, MMUT, GLS, PSMC2, EEF1G, CTSA, PDHX, KATNAL2, PSMD11, APC, DSEL, ADH5, CAPZA1, ERH, JUP, PLOD2, UTS2, STT3A, MYH10, GLYR1, TMOD3, EIF2A, DPEP2, ENDOD1, CRAT, MRPL50, CLK3, PDIA4, HP1BP3, GRPEL1, AHSA1, SF3A3, KANK2, ASPM, G3BP2, IGF2, SYNE1, CAPG, FAU, ANP32E, CCAR2, PLIN3, AGPS, CNN2, PCMT1, DIABLO, FUS, RPL19, RUVBL2, FAM217A, TMEM115, PRAF2, GNAS, CTNNA1, HNRNPL, NUDC, SAFB, FAM114A1, S100A13, HERC4, EIF2AK2, ABCA2, LARS1, STT3B, FLOT1, DDX6, EHD1, RALY, SSB, ESYT1, RPL35A, PGD, GLIPR1, PPP3CA, OCIAD1, SPDL1, LAMP2, PPT1, SLC25A11, PDIA3, EIF3G, ABCF1, PRPF8, CALU, NIBAN2, AP2A1, PSME1, UQCRC1, S100A8, AHNAK2, VDAC1, EIF2S2, TM4SF1, MIF, WDR82, NSUN2, ETF1, PNP, UBAP2L, PATJ, LAP3, VASP, FOSL1, PSMD7, EPPK1, CD47, RPS16, SNRPE, CALR, HSPA13, CNOT12, KRT10, PELP1, UPF1, ARSB, RPE, HNRNPA0, BPNT2, HERC1, OLA1, HSP90B1, M6PR, SEC61G, GORASP2, METAP2, FARSB, COX5B, SCAMP4, CSRP2, PCDH15, CAND1, PGM1, TSFM, KPNB1, LMAN2, ATP5F1C, TF, ANPEP, KARS1, HSD17B10, TPM4, RPL31, UBE2M, NEGR1, HINT2, GFPT1, TCP1, URB2, RAB35, YBX3, SARNP, ZNF557, SUCLA2, ELAVL1, LAMP1, CYP46A1, MCFD2, PSMA6, KPRP, CRYZ, GLMN, TXNRD1, CERS2, AP3B1, GBP3, TARS1, TUBB8, IFIT3, RINL, CYC1, INA, CANX, HEBP1, TGFB1I1, MAGED2, FGF2, CCT5, XPOT, QKI, DCTN2, MPRIP, MRPL22, TM9SF2, DDX17, GM2A, ADRM1, MRPL13, UBE2L3, PSMA7, PSMD1, RPS4Y1, SRCAP, ADK, TOLLIP, RPS24, LYSET, SYNCRIP, MYADM, DHRS9, FUBP3, CAMK2D, ARPC5, TOR1AIP2, ACADVL, COX5A, KDSR, ABCE1, EMC1, PSMC1, DDX5, RGS10, SNRPB2, TPT1, GSTP1, TRIP6, PSMD6, SLC39A14, MDN1, BSG, ASAH1, PLS3, SRP19, FKBP8, MRM3, NAGA, RPS6, PLGRKT, DDX39B, COLGALT1, ANXA7, IGF2BP2, SPHKAP, AK9, PRRC2C, FKBP9, UQCRQ, CP, NDRG1, PPP1R12A, UNC79, ITGA5, GNAQ, DTYMK, AFTPH, APPL2, NOP56, MANF, DNAH1, RDX, PABPC1, MRPS27, TFRC, RPL36, STRBP, SPTLC1, RAI14, HMOX2, SNRPC, MRPL30, HRAS, KRT2, DDX25, CYP1B1, FNBP1L, PGK1, LMO7, ENO1, GATD3, MAP1A, DNAJC5, HDGF, SAR1A, HNRNPH3, SACM1L, DNAH3, MAN2B1, TMED4, HSP90AB1, GNA11, P4HA1, RECK, NDUFS4, PKP4, FAP, TOMM22, GRN, C1QBP, PTRH2, CCDC154, MTDH, SRSF1, GPX1, GLO1, THBS1, SERBP1, KLC1, EPHX1, WDR4, ALDH1L2, PSMD2, GCLM, PMPCB, ATP5F1A, CCN6, ECM1, EIF3K, BOP1, H3-7, VRTN, MYH9, GTPBP4, CD81, P4HB, RPA1, TIMP3, SUMF2, ENG, CDCP1, SF3B2, SND1, PCK2, IQGAP1, RNPS1, CNP, GNS, SEC23A, GOLGA3, RPL27A, LGALS1, SDF4, FGG, ARFGAP3, APOL2, RCN3, ERO1A, PCNP, ERP44, ACSL3, GNB2, STAT1, DSP, ZRANB2, VARS1, CYBRD1, FAM3C, IGFBP3, PPP1CC, PSMB7, COA7, RARS1, KRT14, PDIA5, RAP1GDS1, GLB1, H1-4, RPL23A, MLEC, ALCAM, KRTCAP2, DNAH2, RER1, RPL8, AKR7A2, MAP1B, HM13, TRIM25, TSG101, NIFK, LAMC1, POSTN, ALDH18A1, MAP7D2, CDK5RAP3, RAP2C, PLIN2, S100A10, PPFIBP1, IER3IP1, UBA2, LACTB, ADIRF, HGS, MRPS34, EIF3D, GET3, PPIF, DNAJB11, INF2, PALLD, MRPL1, ANKRD2, PCBP1, SBDS, PXN, HMGA1, AP3D1, TLR7, NUCKS1, KPNA2, NCEH1, RPL18, KCTD12, ANXA11, SENP1, RPL7A, IL17A, LBR, RPS19, PSAT1, AGK, TXNDC17, FXR1, SEC61A1, FN1, AARS1, ARPC5L, MIA3, RAB7A, HBA2, OSTC, RPS27A, HYPK, SMC4, PDIA6, HNRNPUL1, DCTN1, TIMM29, HNRNPAB, MAT2A, HSPA5, SMURF1, SLC39A7, HIBCH, COMT, KRT9, STIP1, DEK, DCAF13, COPG1, DPYS, GAA, CASP14, CTNNAL1, PPIA, LRRC47, HMGN1, SLC27A1, ITGB5, ERGIC1, SPATS2L, OMD, UBA6, RPS27, AP1G2, EIF3L, NOLC1, RAB8A, PSMD4, RPL32, SCAMP3, TNC, RTN4, KRT7, UBE2K, CCT2, GAPDH, ISOC2, PSME3, ESD, AP2M1, PTBP1, COL6A2, RPL28, HNRNPD, NIPSNAP2, HSD17B12, SAE1, ITGA2, HNRNPA3, DPYSL2, NDUFB4, DDOST, SACK1C, PGRMC1, LIMS1, EMC7, PDHB, GART, PTGES2, CEMIP, RBBP4, DDX3X, TMEM33, CNGB3, MACF1, STOML2, INVS, TAGLN2, BASP1, RAB13, SNU13, FBL, MYOF, NHP2, TUBA1B, CHSY3, HNRNPDL, SPTBN1, SERPINC1, AK2, TALDO1, HSD17B4, EIF3F, DNAJC3, NIPSNAP1, SSRP1, DSTN, NPM1, HOOK3, MAP4, CLMP, ASH1L, BIN1, TWF1, CTNNB1, SDHA, SLC25A24, CNBP, DYNC1I2, LEMD2, TXN2, PLOD1, CFAP47, HADHB, MGME1, RAC2, PRSS16, ZC3H18, YBX1, CTSD, MDH1, ALDOA, TUBB, TOM1, IGF2R, ATP2B1, RPN2, HNRNPM, FKBP11, VAT1, ACAA2, GRHPR, NDUFB5, DHX15, PFN2, FABP5, ATP5F1B, EGLN2, PLD3, HSPB6, MAP2K1, HNRNPH1, COPS3, LGR5, CAV1, CPSF7, PDCD6IP, LRPPRC, FLNC, AKAP12, SMC5, ATP5PF, KRT18, SRSF6, ETHE1, RAB3A, PSMA4, ABCD3, PSMD14, ERLEC1, LMNTD1, GOLGA4, UQCRC2, BCAP29, PSMD12, MORC1, TOMM70, CSTB, SEC13, DUT, WNK1, LAMTOR3, CAPN2, TMEM132A, HMOX1, MASP1, EGFR, PPA2, PSMC4, LTF, HMGCL, ZNF484, LDHB, ATP1A1, DSG1, SRI, IL13RA2, STMN2, PTGES3, FTH1, BCLAF1, RPL12, NARS1, CAPN1, KRT82, ZC3HAV1, FKBP10, NANS, ITGB1, ITGB6, GOT2, AFG3L2, CHP1, SRRM1, NONO, WARS1, STC2, CYB5R1, PPIE, CCT3, FH, COX7C, XPO1, ACTN1, DDX53, PSMA3, AK1, G3BP1, ELOC, RPL37A, TPD52L2, SLC33A1, PLBD2, EIF4B, CYB5R3, GDI2, NDUFA10, TPP1, ABCC1, PABPN1, ACTR1A, RAB1A, F13A1, RPS15A, SYPL1, H1-5, CSE1L, CDAN1, SRRT, PGRMC2, TOR1B, PAK2, G6PD, RPUSD2, TRAM1, PSMA1, ACTG1, CFAP43, AHCY, PDLIM5, CAPZA2, SSR3, ALG1, AK3, PURA, CUL2, NSDHL, SIPA1L2, CLNK, PAICS, PEBP1, MMRN1, NMT1, COXFA4, TRPA1, RAB5A, RAG2, THY1, ZFR, RPL13, CCP110, UQCR10, PMPCA, ABHD10, FBLN2, CLTA, RPS15, COX6C, AIMP2, EIF3E, ACOT9, TUBB3, C8orf74, SEC24D, OTUB1, HCCS, IARS1, MCU, PSMA2, TPM1, CSF1R, SDCBP, NUTF2, DARS1, HK1, ILF2, ATP5F1D, TMX4, SEC62, MXRA7, NUP35, GPX8, SMC1A, BANF1, LMF2, ITGAV, DDX18, FAM120A, SBSN, EXOC4, PFN1, PRG4, GPI, DNAJA2, HLA-B, KRT16, MEI1, EPDR1, TM9SF3, RNASEH2B, TAX1BP3, PSMC6, MRPS22, ATP6V0D1, NAPA, ACIN1, GTF2I, PSME2, TIMM13, TECR, BAIAP2L1, TXN, ARPC1B, C5, RRAS2, MAP2K2, SPPL2A, PSMA5, PRRC1, PSMC5, GLOD4, SACK1G, RAB23, GSS, FLRT2, PTGES, APOB, ALYREF, PITRM1, PEF1, KRT15, RPL3, BAZ2B, UGDH, CTSL, SNX3, GPRC5C, OPA1, CSDE1, RPS23, CLTCL1, SPAG9, IGFBP5, CEP152, DNAI4, EFEMP1, ESYT2, NRAS, CPT1A, ANXA5, XRCC6, PA2G4, CTSK, EEA1, ATG3, HMGA2, TKT, GGH, SEC23B, GCN1, POGLUT3, RPSA, RMDN1, EIF4A1, SRPRA, SAMM50, CARS2, SSR1, MARCKS, NDUFS2, SLC25A3, WDR1, TCIRG1, PABPC4, TIMM50, MRPS9, RPS8, ARMCX4, POTEE, PIWIL2, CAP1, PSMB5, LAS1L, TMED1, HSPB1, SCPEP1, IDUA, TMX1, BRIX1, ATP5MG, LMCD1, CKAP2L, YIPF4, RTN3, UQCRB, NOTCH2, VPS33A, RUFY2, RPL9, TBCA, CCT7, FGL2, ARF5, GNB4, NDUFA2, RPS20, RPS7, SLK, PAPSS2, HADHA, SCCPDH, RPS18, COL6A3, CISD2, NDUFB10, MPC2, ADD3, TMEM109, EPHA5
Column: 41467_2023_37598_MOESM4_ESM.xlsx-Supplementary_Table_1-Unnamed_1
Caption: To characterize the biological differences occurring in OA, we isolated primary human synovial CD90+/THY**1**  Supplementary Tables

Genes (1253): FRMD6, COL11A2, WWP1, CLASRP, ALX4, GOLIM4, CREBBP, EHBP1, CCDC47, ACTN3, PDE4C, CA3, WASL, SMC2, TRIM45, ARAP2, SPATA31G1, PRPF40A, SPEF2, GLRA1, COPS4, CELSR3, HTT, APEX2, ZNF263, MYOZ2, PEX13, DOCK11, SLC25A31, ZNF827, APOA1, ATP10B, ANKRD6, TACC2, AKAP9, IGFBP4, RGS20, FRMD4A, ARHGEF10, CHD7, SARDH, BCHE, MTOR, BLZF1, DOCK8, C1S, WWTR1, EMILIN2, NDRG4, TFIP11, GPRIN3, CCK, CCDC57, VPS72, SAMD3, FAM171A1, CCT5, PEX1, MEIS2, KRT14, INO80, RBP4, PAK3, TRIM71, PATL2, GTF2IRD1, LTB, ACTR1B, ZNF568, SLFN12, S100P, SERPINC1, ANO8, KLHL17, INSR, ORM2, LEKR1, LIAS, HNRNPM, MYOF, SPECC1L, KCNJ13, KIF16B, HECW1, SPATA9, CFAP251, OSBPL7, RABL6, PAFAH1B3, CLU, ZNF830, RNF151, ST7, PTPRU, OSBPL1A, ATRN, CCDC116, ARID1A, DNM1, BNC1, DNAH7, SLX4, TIPIN, DOP1A, LMNA, MICAL2, PTP4A2, EIF3E, ATRX, PEBP1, PIGT, DCAF15, LRRC56, DHDDS, ERC2, YIPF3, LMTK1, VASN, SSUH2, TOPORS, SNRNP200, IGFBP6, ZNF563, GRID2, MNS1, GOLGA6L2, KCNB1, C1orf167, GNAS, SPDL1, REG1A, RWDD2B, C8A, CCDC185, TAF2, NOS3, LAMC2, DENND4C, G6PD, ADCY5, BAZ1A, CEP350, CFHR1, RUBCN, CD3G, SELENOO, FREM2, ACOT12, LCLAT1, TP73, PPARGC1B, CD14, ITIH1, ABCB10, C1R, PIK3C2B, RBFOX1, SWAP70, PITPNA, USH1C, THOC5, PLRG1, DDX41, CFI, FMOD, VAC14, C10orf67, GOLGB1, ELOA2, RAPGEF6, SEC14L2, SERPINF1, BACH2, EHD2, VASP, PAX3, GOLGA8F, SMARCA1, SERPINF2, WDR4, CAMKK2, EEF1D, SCAI, SNX10, MIDEAS, PXDNL, PSMD13, JCHAIN, LYZ, CASP8AP2, KCTD8, NPNT, MUC16, WWC2, C4A, ZNF793, EFEMP1, ATP6V0A1, PPFIBP2, EGFR, TDG, IQCF6, MST1, CYTL1, TRIM24, AZGP1, PPP1R3A, FGG, FRMD1, SNTB2, SLIT3, RNF39, RIC8A, CCN2, CEP131, FAT3, GXYLT2, CCDC146, CRTAC1, SAA2, AQP5, ANKZF1, HP, RASEF, CD99, NFATC2, ST8SIA2, DNAJB9, KIF6, PHC2, SLC22A11, BPIFB4, LGR6, GEM, ARHGAP44, REV3L, LAD1, SACK1H, HAPLN1, S100A6, MICA, MYBBP1A, RAD21L1, MYOC, AP4M1, PIKFYVE, INTS7, SPX, ROBO2, NKPD1, SPATA32, PKM, FLNC, COL27A1, FCN3, SCN10A, STS, PTPN14, KRTCAP2, PABPC5, CNN1, CEACAM6, WIPI2, ENO1, PRPF6, SYNGAP1, SERPINA6, C1QC, DCP1B, MEF2C, DCN, APOA5, CDK5RAP2, TCEA3, RIOX1, L3MBTL2, KRT10, GPSM1, SMARCAL1, EIF3A, PCBP2, MPPED1, ABCC10, SZT2, SLAIN2, ITPR2, PUS1, UBN1, ABI3, PSEN1, PLPP5, ZNF766, APOM, TRIM33, NOTCH2, CFHR2, CTBP2, PGAM2, ZZEF1, PTGDR2, DDX55, HRG, FN1, CRYBB3, NCOA2, WDR27, WDR75, NOB1, ITGA9, PDXP, EVA1C, SPARCL1, PLG, CCDC166, EML1, RAI14, IGFBP2, PLXDC2, CCN6, C5, ADGB, AR, PTPRN2, APOBEC3B, SPAG6, TSLIG3C, YARS1, ADHFE1, ABL2, RPL18, TBC1D30, MPP1, CCSER2, CIBAR2, UBE2B, TRIO, ANXA1, HESX1, CNGB3, FOXJ3, SOD1, MAP1S, KLKB1, WDR33, HPGDS, CCDC24, HOOK3, FBF1, SLC25A23, GAPVD1, ECE1, SHH, TYSND1, FRY, NXT2, MRPS12, CHMP5, ANO2, RASD2, TAB2, DSP, POLR1B, ABCB6, UTRN, TBC1D2, GFOD1, SYNE1, FADS2, KRT2, CGN, CCDC180, C6orf58, WDR41, KBTBD13, ASH1L, C19orf25, BTBD8, ZNF550, CD163L1, MBTPS1, IQSEC1, DNAAF8, ACAN, ADSL, SECISBP2, IGSF9, OTUD3, IFFO1, PIK3R6, ZSCAN31, ANXA2, RANBP10, F12, PLOD1, COL6A1, PRKN, HS6ST3, ZNF296, VRK1, TAS2R40, AMBP, CELF4, KRT4, CP, THPO, TMC3, ASGR1, TCHP, OR52J3, MRPL16, APCS, SYNJ2BP, HPX, A2M, CARMIL2, OBSCN, STAT5A, ZNF300, PCOLCE, AGBL2, CDH8, PRDM5, LURAP1L, CTSG, MROH6, KRT8, MYBPH, ITIH3, PDE5A, COL6A3, CA12, LRRC15, NWD1, CACHD1, CCSAP, ARID1B, REXO2, SETMAR, STAU1, EPHA4, KRAS, LCP1, FAM184B, ZBED4, ARHGAP39, CFAP36, KIF4B, ADM, INPP5F, MYL7, RIPK4, FAT1, RCBTB2, PHKG2, CPN1, COMP, KIAA0930, JAZF1, EGFL8, RTL1, ZNF462, PCM1, DDC, IGF2, MAN2C1, NRXN1, FTL, B4GAT1, TRAPPC6B, CHD5, MINK1, KCNQ3, CEP290, C16orf78, SLC4A7, RRN3, MAP3K13, COL15A1, SPATA31A6, CAMSAP3, ENG, ENTR1, MAN1B1, R3HDML, SOD3, ATP8B3, SATL1, PRG4, STX1A, PXMP2, BRIP1, ENOSF1, NGLY1, LUC7L, INCA1, PLD3, C11orf91, C1QA, MICALL2, LSMEM2, MTA2, PACRG, GC, PUM1, CFL1, BRCA1, USP32, WDR59, FABP4, TRANK1, PML, MATR3, MYO5C, ZNF780B, USP46, CACNA1B, C2, EXOSC10, CST6, NHERF2, MAX, SMG6, DNAH1, RYR2, MYH15, CNOT1, FANCL, RC3H1, CUEDC2, ROBO4, CENPT, SLA2, ATP8B4, INSRR, LRP3, ARHGEF19, SAP130, TK2, PIGR, HSP90AA1, SNAP91, FAM186A, PIK3IP1, BICDL1, KRT1, CFH, EFS, OR5J2, MYT1L, LRRIQ4, SYCE1, ITGA3, PDE8A, SUMF1, KIF18A, DLST, TOR1AIP2, GPR26, PPM1D, POLH, RNF40, MIA3, ANG, ZNF511, BEX4, NDN, CLEC3A, ZMAT1, FAM13A, NRK, RELN, CCDC13, ROR2, KDM3B, HSPG2, ORM1, RNF213, MSANTD1, ZC3H7B, F2, GRIK2, FLRT2, AHSG, ACSL3, RNF31, ZNF562, ZZZ3, SUN2, CANT1, DRG1, GPC2, HSD17B7, KNG1, SMPX, KIAA1210, GPX3, CHD2, LRP12, DZIP1, SLC16A7, USP17L10, MAP3K5, TBL2, DSCAM, STARD8, S100A11, PIK3C3, POLR2A, FSIP2, DAB2IP, UBE2V2, GET1, CFD, EZR, APOF, CWF19L1, NPTX2, DLGAP5, LBP, APBA3, MTRF1, SSX4, GADD45B, C7, KMT5B, DNAJC13, ARHGEF1, CHMP1B, AMFR, HGFAC, CMSS1, CTBP1, DHX34, SLC9D1, SMARCC1, ZMAT3, PSRC1, LRTM3, CADPS, PRR29, PIGP, GPR158, SPSB2, APOD, C8G, FETUB, ARHGAP31, SLC29A3, PKP4, PPIA, FGB, PPL, DTX1, DES, SRA1, SAA1, ISOC1, MAML2, SLC25A45, BRWD1, NTN5, TTR, MAN1A1, KIF21A, NACAD, PLEKHA7, MYO5A, FUT1, STX5, LRRC4C, FADS1, ZNF276, TNNT3, VN1R3, PLEKHA6, CD5L, EDN2, A1BG, CPT1C, FBXO41, RBM33, UBQLN1, LMTK3, CEACAM5, LRP4, GRB10, PALM2AKAP2, DMD, SERPINA1, DBX2, FEZF1, HNRNPU, ELOVL2, BARD1, LGSN, RASAL1, TERB1, HOXD1, IPO11, DMPK, MASP2, PIWIL1, COG5, GPLD1, PROM2, OR4F6, MAN1C1, SCN1A, CGNL1, SPATA22, BCL10, CUL1, MYO15A, PLCH1, DENND4A, HGS, TMPRSS3, BLTP2, NFRKB, UBR5, KIDINS220, ZNF404, ASXL2, ITIH4, DGKI, ANKRD24, RIOK1, NDUFB7, LRIT1, HMCN2, SUPT5H, TGM7, VAMP8, SCAF11, G3BP1, TSPAN10, PHLDB2, SCGB1A1, LUM, NBEA, ADCY2, NPPB, YJEFN3, NPY1R, TXNRD1, MYO6, AATF, PTPN4, SLC12A7, BARHL1, FAM171B, PLCH2, MXRA5, TBC1D14, RHOBTB1, DRC11L, CWF19L2, ATCAY, FBLN1, MROH2A, EIF4A2, APOC1, BTD, ADAM15, TCHH, PHF8, KLHL42, MGAT4B, BCL9L, KMT2C, CD44, TGFB2, GALNT8, CEMIP, CRP, MEPCE, LRCH4, TMCC3, RSBN1, SPP1, IQGAP2, EIF3H, HEATR5B, CCDC66, CHRNA3, RNFT2, BTLA, DNAJB4, GNL2, LYRM4, JADE1, RAB2A, SIGLEC16, DKC1, ASPM, RBPJL, TRAP1, ANGEL1, TJP2, ERI2, LPA, GCNA, SERPIND1, CBS, LINGO2, C8B, PRSS12, SLC38A9, BNC2, PGM2L1, KDM5A, BCL9, SYDE1, SULF2, ABCB1, RANBP17, PLEC, MEOX1, CHI3L1, DENND5A, DPF2, ARSF, KTN1, F10, POLR1A, IMMP1L, HLA-DRB5, RFX5, PUSL1, ARAP3, XPO7, MMP2, CAPNS2, XPR1, SON, CPN2, TCF12, SH3BGRL3, WAPL, PDXK, IGF1R, INO80D, GIGYF1, METTL13, TJP1, COPS7B, TAF1, APOB, TMEM67, SELENOS, BMP6, ACTN4, OR4D1, PGP, NPAP1, SHROOM2, RADX, LDB3, ZNF778, SERPINA7, ATP8B1, ZNF513, LILRA3, ZRANB3, NARS1, INPPL1, ZNF721, ASPHD1, MAGEE1, ATP11C, THBS4, FHAD1, MAP4K4, ZNF610, DEF8, DMRTC2, IGFALS, MROH2B, TTC5, CC2D1A, RBM10, TEAD4, KNL1, SBF2, KRT9, MAMSTR, YEATS2, C3, ITIH2, BMPR2, SCN5A, ZBTB7C, ZNF48, SRC, ZNF569, SPATA1, SSU72, IL17RD, A4GNT, ATG4A, NGEF, RACGAP1, PLCG1, FER1L5, JADE2, STK10, FAM120B, CALCRL, RYR3, COL2A1, C1QB, SPEG, APOA4, UBAC1, CWC25, CILP, PTGDS, RP1L1, TMIGD2, IRAG1, TPGS1, CDC42BPB, ZNF207, OR4N4, SERPINA4, SPTBN5, SIPA1L1, ITPKB, CST3, NCOA1, MSN, TTN, AFM, TF, CEP250, RIPK1, GSN, FIGN, PROS1, OSBPL2, APOL1, ARHGEF39, DIS3, NHSL1, IFNA6, TBCK, CADM4, NUP54, USP54, PYCR2, FBXO22, EI24, CCDC150, PCF11, UNC13C, OR4D6, SETD6, RAB35, CABLES1, EYA1, GCSAM, SSH1, SMPD1, HEPH, BRSK2, ORC3, WNT5B, SLAIN1, CALD1, NFX1, SF3A2, BET1L, RHBDF2, TBC1D15, ZNF251, PTPRD, MAP3K9, DCAF13, VCAN, CDC73, PIBF1, IQSEC2, CCHCR1, B2M, RAB11FIP1, CFB, HOGA1, NCOR1, REXO1, FMO1, SLC23A3, PLD1, EXOC2, TLE4, MYL1, KPNB1, ATP6V1G2, COPB2, MIB2, WDR7, AP1G1, DBI, ZSWIM6, HTRA1, PRPH, MAP3K1, SCN11A, USF2, RFX3, CPB2, PCDHA5, CASP3, ZFR2, ADAMTSL4, TREML2, PM20D1, C2orf69, PTPN5, TPR, ZNF646, DEPDC1, TYMP, PRELID3A, APOH, LRG1, TUBD1, EXD3, SGSM1, LOXL3, SPINDOC, SACK1G, CCDC127, PCNT, PLTP, NR1I3, ZC3H7A, C22orf15, THADA, PLEKHD1, CUL9, MYH11, OIT3, CSNK1D, CACNA1H, PDC, KLHL38, ZNF438, DEMA1, TRPC5, MST1R, PAPOLB, IRAK1BP1, HPR, CC2D2A, TRAF7, ATG101, OR14K1, HAUS8, ARHGEF3, VTN, NXNL1, EIF2B5, DNAJC11, CLUL1, VIM, DDI2, MEX3A, GATD1, STXBP5L, HEPN1, RUFY4, TNIK, TMEM231, HYAL2, DOCK3, NRXN3, ANLN, NOTCH4, C9, RNASE1, FGD6, DENND3, REX1BD, TRPM6, POU2F3, CCDC81, HABP2, MYL11, ERICH3, METTL3, COL1A2, IFIH1, CDADC1, CTNND1, ALB, ZNF469, APOL6, PLGRKT, PGBD3, CIZ1, DNHD1, ATG2A, APOE, C1orf122, SPINK1, CCDC88C, CYP1B1, VIPR2, ALOX15B, SFXN1, PARVA, UBXN11, SPAG11B, NDEL1, SAMD12, ZMYND19, IP6K1, IL16, SPATA31D1, C4BPA, ZNF578, GABBR1, ADD3, USP34, LIG4, MTMR3, SERPINA3, NINL, HDDC3, ZNF497, CCDC175, DRC1, DNAH8, METTL26, SERPING1, MCC, NSMCE4A, SYNM, TRABD2B, DSG2, WSCD2, SPMIP6, GREM2, SRGAP3, CENPC, FGFBP2, CD163, DENND4B, KMT2B, SEMA6D, DHX29, ME1, MAGI1, DDX17, ECM1, CNTN2, SH3D19, KCMF1, CLEC3B, ETV1, MELTF, TIMCC, COL12A1, DNAH10, DHH, ZNF749, INTS13, AGTPBP1, BLK, RB1CC1, BCOR, STXBP1, AGT, PTPRA, CMTR1, GFRA1, LRRC45, H4C1, MKRN1, GASK1A, CCDC40, STT3A, SNX27, UNC79, CFP, PRPF8, CCDC184, SIPA1, ACACB, LACTB, AMER3, BRPF1, VAMP1, DONSON, ABI2, SPTB, CD72, CERKL, APBA1, FGA, PGLYRP2, N4BP3, BCS1L, EPRS1, JARID2, TUBB, MAST4, HLA-DRB1, PEX5, TRAF3IP2, ANTXR2, VSIG4, NABP2, ITGA5, SMARCD2, UFC1, ARHGAP15, TPP1, ZNF211, SELENOP, MYH13, TMEM169, MYLK3, ARHGAP12, PSMA7, GTPBP1, GPX1, TMEM101, MYH10, SHANK2, FOLR2, DST, STEAP2, ZNF777, POLQ, TXNDC11, CTTNBP2, MMAA, C6, EFCAB12, SPRR4, IGSF10, GRHL2, ALKBH5, FANCA, POLRMT, POLR3B, ACTR5, EPG5, HNRNPUL1, FOXO1, MAGI2, C2CD2
Column: 41467_2023_37598_MOESM4_ESM.xlsx-Supplementary_Table_2-Unnamed_4
Caption: To characterize the biological differences occurring in OA, we isolated primary human synovial CD90+/THY**1**  Supplementary Tables

Paper: PMC10079686 (part 1 of 3)
